Paper: PMC9323978
Gene lists read by software from the paper's tables and supplementary files (Rummagene). Names were converted to human gene symbols, whatever the organism studied; row order is not kept.

Column: jpm-12-01161.nxml--Symbol
Caption: control subjects of Han ancestry. Collecting SNPs from GWAS resulted in a joint dataset (**Table 1**)  Summary of the characteristics of SNPs in malignant neoplasmsOR-EDARADDETS1LMF1RBFOX1MC4RLRP1BDPP6NDUFB9FRMD3
Genes (9): DPP6, MC4R, FRMD3, LMF1, LRP1B, NDUFB9, ETS1, EDARADD, RBFOX1
